Gene lists read by software from the paper's tables and supplementary files (Rummagene). Names were converted to human gene symbols, whatever the organism studied; row order is not kept.

Genes (1477): PIK3IP1, NMT2, ORAI3, GLT8D2, COX19, HS6ST3, HADHA, KIF1B, ABI1, SFSWAP, LSP1, DEPDC1, HDAC7, RACGAP1, MAP7, GDPD5, CYSLTR1, CDK10, UBE2V1, RANBP10, IDH1, SPON2, TRIO, LRRC3B, NR2F2, PLEKHM3, PRKAR1B, HNRNPDL, LIMS1, SMPDL3A, NEMP1, EPB41, BRD10, MCUR1, MPHOSPH6, GBA1, TCN2, SOCS4, GRAMD1C, DNTTIP2, DNMBP, TBC1D23, LTAP1, ECM2, AJAP1, ZNF506, PRMT2, RIF1, KRAS, E2F3, HMGA1, ARGLU1, EIF4E3, LRRFIP2, ZNF410, C4orf46, PYM1, UNG, INPP5F, AS3MT, TRIM45, CDYL, COA6, PHF20, SLC30A7, C2orf68, ZNF480, SERPINA5, GRHL1, TUBA1C, CHMP2A, ANK2, C9orf78, PRDM2, CCP110, SAE1, SH3YL1, IRAK1, ATG16L1, UBA3, BCKDHB, CDKL4, TLE1, SMIM12, LMBR1, USP11, ARL9, IKBIP, MYD88, ZFP82, HOXD11, GPER1, GAL3ST4, PIAS4, NCOA4, BRAP, CLK1, STK24, NFIB, ST8SIA1, ELF2, DOCK10, RECQL5, SNAPC2, ERN1, ZNF223, TNFSF4, ZFAND5, SH3RF2, DHX30, PRRT3, EOLA1, LUC7L3, TMEM120B, EXOC7, PPIP5K2, MCM7, FBXL4, CNKSR3, RNASEK, RAP1GAP, UAP1, HOXB7, DNAJC22, GSTM2, BID, S100A13, MTFR1, TBC1D8B, DOP1A, RAB11FIP2, APLP2, TFPI2, UQCR10, KYNU, LRIG2, TLR3, TRPM6, LRRFIP1, ORC6, ELK1, SLFN5, CDYL2, IL11RA, FCGRT, TMEM106C, NSRP1, ERMAP, SF3A3, CAPN1, DNAJC18, MRPL24, TOM1L1, EDNRA, USP1, IFNGR1, LARP1, C1RL, HOXA10, TGM2, SLC27A5, LRP11, RARA, G6PC3, CCDC50, DCAF6, GTF2IRD2, WNT2B, FANCA, FAM111A, SNPH, RPN2, PKD2, SPTBN2, ATP5MC3, TVP23C-CDRT4, CCHCR1, WNK1, ZMYND8, YES1, UNC79, SAMHD1, CFAP70, FLRT1, EFHC2, NR2C2, SS18L1, ITGA4, ATPAF1, ZNF197, RTN2, TBCEL, ZSCAN9, SLC7A4, CDK2AP1, SETDB1, FILIP1, DBNDD1, CENPH, DPH3, MAST2, TUT7, TFIP11, MFAP2, TUNAR, IARS1, YAE1, ATP5F1E, RAB11FIP5, ZNF335, HNRNPL, ICA1, NDRG1, PIGF, NETO2, ACP3, CAMK2G, C1orf21, RIMBP2, KIRREL1, POLA1, FAM120C, ORMDL1, SPAG9, WDSUB1, CARNMT1, ZNF610, CBX5, HECW2, NGLY1, ALCAM, LIMCH1, USP32, ACTL6A, DAZAP1, ORMDL2, NAA40, SRC, NAPA, ZNF3, ZBTB10, EDAR, ASTN1, ELAC1, FAM193A, SLCO3A1, TMEM102, PANK2, DPY19L4, OGDH, CLCN3, PFKFB3, PYCR1, ELOVL1, TMTC1, ZNF397, PLAC8, LAMA3, MARK3, PDE4A, TPR, MLLT6, PBX1, PRPF40B, SYNE1, DUOX2, THEM4, CLIC1, ZNF772, PRKX, MGAT3, STAM, DGKB, KCTD1, TUBG2, SLC34A2, ZNF260, NAALADL2, ZNF467, TM2D3, TSPAN17, TNC, TRAPPC5, ALKAL2, STARD4, ARB2A, SH3PXD2A, PTCD2, LIMA1, MINAR1, SLTM, STARD8, FOXK2, SKA3, PHF19, SPIRE1, SERGEF, MGST3, TMEM26, PCDH1, ELN, COMMD5, NDUFA9, LAS1L, ZNF844, ECT2, SCAF4, NLGN2, ZNF740, GNA12, STX6, TMEM11, FAM78B, TMPRSS13, ZNF326, PLCXD3, PRKAR1A, CLSTN3, DNAJC6, KYAT3, PDSS2, IFFO2, XAF1, MUC1, HMGN3, ZNF300, STK11, BFAR, FUBP1, UGT8, SLC8A1, ADAM15, PLEKHG3, GTF2I, NASP, ESS2, HEXD, KAT6B, TMED7-TICAM2, SLC37A2, YY1AP1, FBXO5, RFT1, CTPS2, CMIP, LACC1, LSS, KANSL3, EPS15, MLLT1, PRDX6, TRMU, TMTC4, SLFN12, BCAT1, RPS6KB1, IPO5, PWWP3A, ZNF736, SHISA5, HIP1, LMO7, RAB40C, SFXN4, SPTAN1, TAF1D, CROCC, RBSN, SRSF8, AP5M1, CIT, WFIKKN1, PIGO, KCNE3, FGF2, PCMT1, AKAP9, SRPK2, AHCYL1, FAM177A1, PCYT2, CSRNP3, TMEM219, SGMS1, BCAP29, DERL1, NDEL1, MYOF, TMEM79, ZNF132, NUDT6, DLAT, BBIP1, LDLRAD3, AFF2, CREB3L4, SLK, MRPL33, KLF4, BRD1, RPP21, SNUPN, SLC16A3, PIGK, TLE4, ITGAD, PRKCSH, SEMA3E, BUB1, XPR1, MGLL, RPAIN, NUTF2, PAMR1, PCM1, FAM229A, IGSF11, AGFG2, MELTF, TFE3, FASTK, GCSH, RAD54B, ADAMTS12, BBX, NFATC3, SMIM31, FMNL3, FAM110C, TRH, FLT3, BAG5, ZNF442, MCM3, CFLAR, DNAJA4, C5orf24, CCDC47, TSC1, UBE2J2, NUBP2, MYCL, GLYR1, TMED7, SNAPC3, TANK, MAPK6, SYK, HSPA4, ATF6, MTCH1, PTPA, CMYA5, ANKRD12, LRP3, RAB11FIP4, RPL13A, WNT5B, GSN, DNAH2, AXIN1, FYRD1, RNF6, B4GALT4, RFX5, RITA1, TEKT2, GPR146, STARD5, HIPK3, C5AR2, API5, FSBP, OSBPL6, LIMD2, DHFR, ADIRF, HPSE, MTX2, GRAMD2B, FANCC, TSHZ2, SEPHS1, DDX55, SACS, BRF1, BOD1, LRATD1, ISLR2, CCDC71L, SLC41A2, SLC7A1, RUSC2, DUOXA1, RNF13, MITF, SPTLC3, EOLA2, PAPOLA, MAPK13, ZCCHC14, ATP6V1C1, POLE3, SEMA3D, ADH5, SIN3B, ERLN, SAYSD1, ABITRAM, OXSM, ABL2, GABRP, CENPM, PLIN4, LANCL2, PTPDC1, SLC38A9, RAPGEF6, ANPEP, GMFB, ATG13, NKG7, BCAS1, HNRNPUL2, DLGAP1, LRATD2, DUOX1, GRHL2, SNX14, SLC2A8, MINDY4, CDKN2D, ARRB2, H3-7, AK7, PPM1M, SORBS3, TRAF1, PHGDH, SLC60A1, LAMP2, THRA, GNAS, OSER1, FRA10AC1, FANCD2, PLA2R1, NISCH, FOXO3, INO80E, HLA-DMB, SPC24, ZNF445, DVL1, MYL6B, ADAM32, GIGYF2, NOP56, TGFBRAP1, MBNL1, BHLHE41, BCAR1, VRK1, KIAA1671, TARBP2, TKT, FBXO3, ANKRD50, FAIM, FAM50B, HOXB6, MPC1, LAD1, SCFD1, METTL22, SLC25A10, KYAT1, RAB11FIP1, OS9, CUTA, TMED4, ANKRD44, NIN, ZNF638, ARHGEF6, USF1, RADIL, ISY1, ARFIP2, TNS3, SNX13, AKIP1, NXPH3, VGLL4, CFAP36, PRKRIP1, MTA1, SEL1L3, CLPTM1L, RAB17, FGL1, DDOST, GALNT3, TTC17, LRPPRC, DENND1B, PSMB10, S100A16, KCNIP4, PLSCR1, SYTL4, USE1, CACFD1, MED4, CAPN2, SSC4D, TCEAL8, USP43, HHIPL1, KMO, PYGO1, FDXR, ABCA6, SUMF2, TPK1, MFAP3L, DMAP1, HTD2, DMD, CBL, CSNK1E, KLHL5, CHADL, ITPR2, GJB3, CENPA, LAMB2, NCAPD2, SGK3, CNTRL, SLC43A1, HOXA9, PON2, POC1B, VAMP2, SDCBP2, PPP1R7, ZNF226, ENPP2, HNRNPH1, ZNF594, TSC22D2, RNF7, SLC44A1, SNCAIP, SLC39A10, USP49, CCDC43, GUSB, MOB4, ZNF700, PIK3R1, TYW3, MYO3B, BCAR3, SH2D3C, MSANTD1, IRAG2, BCL7C, SLC35F3, SASH1, PHF10, PALM3, ZNF829, ANKRD29, CDC37, KLRK1, SF3B1, COLGALT1, DNAJB2, WHR1, FBXW4, OXR1, CENPK, COL23A1, BCLAF1, ARF1, RMND5B, MTUS1, SAFB2, RABEPK, SH3BGR, PSAP, KLHL23, TPM2, AP1S2, LARP6, MAP2K7, TIGAR, CYP27A1, DDX42, MTMR4, CTDSPL, CDC40, KATNAL1, GRTP1, TP53I3, RINL, KXD1, PEX26, IGFBP6, DPP4, MUC12, PREX2, TSPAN14, ADGRD1, POMT1, LYSET, GNB2, ATF7IP, PABPN1, PAK3, PHTF2, AKAP12, GJA4, LIN52, NAE1, ZNF302, ZNF343, RHOBTB1, WHRN, CNTN4, PHRF1, ETFA, ZNF771, SLC50A1, DIO2, MXRA7, PRR15, ZNF451, EXO1, C1QA, SRRM1, MAP2, ANXA2, CHST12, SETD5, NR4A2, PCNX1, PLS3, RABEP2, MAX, PRRX1, NFE2L2, MYO10, BNC2, BAX, NSUN6, ZNF84, FKBP1A, SIPA1, AKAP17A, ZBBX, RBM47, MSTO1, AKAP5, KIF2A, RASSF6, KCNN1, TASOR, MIGA1, GLMN, DNAJB12, ZNF407, MOCOS, SEMA4B, ARIH2, TMEM141, DDX52, MYG1, MAP7D3, HRH1, PPWD1, HNRNPAB, UFM1, TRPM4, ZNF28, NFIA, ARL15, YY1, RIC8A, ZNF208, CARS1, ICAM2, SLC25A25, OVOL2, MBTD1, P4HA1, MTLN, CD44, DYM, PDGFA, RCC1, OXLD1, PLEKHA1, DCP1B, TRAF6, FBXL15, CCDC77, ATF7IP2, CDV3, VEZT, PSTK, PCBD1, ZNF827, CLHC1, PHKA2, S100A4, DAB2IP, PLCXD2, TSHZ3, CLSTN2, ADAR, STAMBPL1, JADE1, MAP6, FLT3LG, COA8, AP1S1, PTPRS, EDNRB, RANBP17, PRICKLE2, SPACA9, BIRC3, LSM1, DKK2, RPS6KA3, ZFPL1, ANAPC5, SEPTIN4, CBLN1, SKA1, CRISPLD1, KCNIP3, KAT7, GNB4, FUBP3, NDRG4, MAGI3, EIF1, DAB2, ALDH7A1, GTF2H5, BBC3, ATP5F1C, NUP58, AMOTL2, N4BP2L2, IQCB1, ZNF561, WTAP, ZNF189, MAP2K6, GPR161, NRXN3, TAOK3, EDRF1, GALNT9, CDCA7, SLC66A2, ROM1, SLC25A19, TFCP2L1, LIN9, ANAPC13, FGGY, NCOA7, PRSS12, ABO, THAP4, KAT8, DPP6, PKIG, TBX3, BEX3, CEP57, COX7B, ZNF660, GAS2, SH3KBP1, PNKD, ARHGAP20, PXK, ZNF32, MAP3K7, RPS10-NUDT3, PPM1B, ACTN1, PIKFYVE, THAP7, LETM1, TFPT, SNRPN, CCT6B, YAP1, GIGYF1, ZNF516, CTU2, CADM4, DVL3, MAPKAP1, ATXN7L3, BCL2, HEMK2, MEST, SHC2, APOLD1, PITRM1, RGN, ZNF37A, CHODL, UACA, CPAMD8, PEMT, MKRN1, MED8, STRN3, FLRT3, BST1, SMNDC1, KLRC1, NBDY, CERS2, MLEC, CYFIP2, CDIP1, EPHB6, ALDH6A1, POPDC1, RORB, ACY1, KHDRBS3, FBXO38, COG4, NRXN1, TRPC4AP, ERCC6L2, WT1, LAMTOR3, ZNF428, TIMM8B, NCK1, SPINT1, BTBD3, MICB, SELENON, IFT80, ATP6AP2, UHRF2, SEC14L6, NLGN4X, TCEANC2, ALG9, NUCB2, ODAD1, SLC44A2, EGFL7, CLDN7, MST1R, PDPK1, IL17RD, RPRD2, NABP2, DNALI1, RNF138, ARAP1, SEC24C, MZT2B, SBSPON, RBM39, GNLY, RBM45, MYL6, ANKRD35, UBE3A, SH3BP2, PRMT1, BCL2L12, ABCA13, ZBTB16, ANK3, COL4A5, ATP2A2, ADAMTS6, KIAA2013, TRNT1, C20orf96, TMEM216, NEBL, DUSP23, TGFB1, RIC8B, ZNF487, MACC1, CHERP, PRXL2A, GPCPD1, LMNB2, EZR, PFN2, MICAL1, RPP14, ANKH, CLNK, SENP8, BMX, GASK1B, MED28, HYAL2, SULT1C2, GABRB3, TPP2, PAM, SLU7, PTPRO, DTNB, KDM3B, UBE2G2, ACTR8, SPMIP6, PLBD2, PAK1, IRAK3, HAPLN3, RAI14, ZBED11, ARFGAP2, SCN11A, SLC48A1, IL16, IFT122, CCNL2, TSC22D1, FLNB, LTBP4, AKR1A1, MGA, ADD3, CFD, APOL1, CYB5A, ARSD, CCDC85C, APRT, SRRM2, ITGB3BP, EMX2, ISLR, DKK3, MBD1, DKK1, SMAGP, ROMO1, BBS4, TCERG1, DEDD2, COL12A1, SPIN2A, BOLA3, ACVRL1, MRPS16, ZNF418, PRDM1, GOLM1, ACACB, FARS2, IL1R1, LIPT2, ADA2, HELLS, HIC1, WDFY2, PTPRN2, PAICS, FBXW8, KIF3A, TNFRSF19, PLD3, TSPAN33, CCDC34, ACOT11, STIM1, SLC45A4, RPLP1, PTPRB, MCOLN3, ZNF106, TCEAL1, KLHDC9, PJA2, CDC6, WDR7, NT5C3A, MRPS5, CCDC74B, PCMTD1, ZNRF1, CENATAC, MCRIP1, RILP, CHPF, ERBB3, ATP6V0A2, RPS6KA1, ANO1, TAFA5, TAF5L, USO1, CD14, GLG1, MDH1B, TGIF2, SLC1A2, RNF170, MRPS34, DLX6, MASP1, TCF12, OFD1, RTN4, AP4E1, BICRAL, ELF3, TALDO1, PHYHIPL, NBL1, CLSTN1, ACTR3B, TP73, NGRN, PMP22, DCPS, CMBL, SHANK1, CREB3L2, GFPT1, COPS8, SPECC1, UBR1, FAM110A, RMI2, PET100, SMC1A, PCBP2, BAIAP2, STK17A, ZDHHC16, KAT2A, NAGLU, AK1, OCRL, C1QTNF6, HMGB1, TCEAL9, GLMP, CRK, LCP1, DTWD1, TPCN2, LUZP1, ADAT2, VSIR, CP, PPP1R3E, PRKACB, SLC15A2, ORC3, DDR2, RAG1, HYI, GCNT1, SBF1, VCPKMT, ZBTB1, ATXN7L2, TEFM, DERA, NQO1, APH1A, UBAC2, PTPRA, SUPT7L, TFAP4, TMEM196, RBMS3, SEPTIN11, NDUFA3, RAB24, SMUG1, GULP1, RCAN1, PCMTD2, TUBB6, TTC21A, POGK, ALDOA, NDUFA6, COL8A2, FNBP1L, PSD3, WRAP53, RAP1B, TEK, TMEM127, RBMX, SLC35E2B, MYH14, GRB2, MRPL19, ZNF69, FNDC3A, P3H4, SERF1B, BIVM, SRSF4, CSNK2A2, WNT5A, ZNF436, LSM14B, BCAS4, PHF14, SFPQ, CANT1, NFYC, ARHGEF19, CD302, HOXA11, KIF23, SLC3A1, AZIN1, WDR41, ALKBH2, NUF2, CAMK4, NEDD4, CREBRF, FBLIM1, GPRC5B, CPLANE1, BEND6, F13A1, TRIP10, MICA, STX5, CPLX1, ANGEL2, IL17RB, DIS3, NTNG2, SIGIRR, TMEM63B, IPO8, SLIT3, KATNBL1, NOL3, TEF, RCAN3, P4HA2, ZNF76, GSE1, CCNT1, ARHGEF28, DNMT3B, CNTNAP1, MAP4K3, SRSF2, CCDC7, ZC3HAV1, APOBEC3G, DNAJC15, RANGRF, BMPR1B, SCARA3, RPS19, UBXN6, GSTM4, FNTB, ARRB1, R3HCC1L, DDX31, TTC7A, NSFL1C, NMT1, ZNF550, COL5A1, THOC3, SUB1, FOLR1, CCDC144A, MX1, PELO, LRBA, AP1M1, ARHGAP39, TBX2, UBE2D2, C1QTNF2, STK32C, ABL1, CYREN, TANC2, ASTN2, COP1, GPD2, NUDT5, BCCIP, DGUOK, MSRB3, CRACD, ESPN, VWA5A, SIPA1L3, ARK2N, AGO4, HAPSTR1, OLFM1, NEXN, AMPD2, ZNF880, ACAA2, LFNG, CHRNE, IRF2BP2, LMNA, DLG1, H3C6, PTPN13, TFDP1, KLHDC10, YWHAB, ACAD9, C6orf89, B3GALNT1, TOR1AIP2, PCDHGA8, PCDHAC2, ZNF280D, PRKD1, TACC1, CHKA, NOP2, FLNA, DNAJC19, ANKRD9, TTC28, TNFAIP8, RBM4, PCCA, GPRASP1, AP1S3, RBM4B, MEX3A, TSTD1, NAA60, F3, MED24, FAM47E, HARS2, ZNF184, NAV2, RTKN2, RB1, ZNF334, AP4B1, ASAP1, FBXL19, ZBTB47, PDZRN3, LIMD1, CDKAL1, EDC4, ZNF580, GOLGA4, HYPK, LRFN5, IDO1, ZNF721, RETREG1, SLC35F2, NANOS1, MRAS, HNRNPR, SERF1A, ZNF680, PTOV1, CAMK1, SUCO, CACHD1, LRRC49, MAN1C1, PATZ1, MAT2B, ADAMTSL2, RBFOX2, SLC44A5, ATP8B3, NET1, GNG4, PIWIL2, SLC39A8, RHNO1, CCDC28B, GABPA, ARHGAP6, RHOBTB3, NMRAL1, CDKN2C, DCN, PRR11, UBXN8, MTMR11, ARHGAP22, JARID2, NSD1, C19orf33, SH2D2A, FGF9, TSC22D3, NAIF1, ZNF112, RTF2, RAB43, PRKG2, ANXA9, CYP4V2, MORF4L1, NHS, ACOT2, PREPL, USP4, SPIN1, METTL1, NQO2, BKGD, WDR45, SPATA24, CLMN, PARP9, CDKL5, HECTD2, OLFML3, SMARCB1, MED13L, KIF22, SHTN1, IP6K1, ENPP1, GPT2, IST1, FMN2, HSPH1, EXPH5, GLT1D1, TSEN15, NDUFB5, TMED1, MYO1B, MAP1A, RWDD1, ZNF48, TAPBP, BTD, EPHB2, PAXX, SECISBP2L, PER2
Column: mmc4.xlsx-Sheet1-Unnamed_2

Genes (604): LRPPRC, MON2, UBE3A, CPLX1, NHERF2, C9orf85, HOXA10, APBB2, UBE2G2, WDR86, CLK1, ZNF506, STK32C, BORCS8, METAP1D, CCDC186, SPRYD3, NUTF2, TMUB2, RPS24, MFAP5, RETREG1, SLC35B4, SMARCA1, ARHGEF4, MYRF, NCOA7, PPP1CB, TLR3, RIF1, HAUS3, PGGHG, ATF7IP2, MAPK8IP3, RBM25, LIG4, TMEM107, OASL, RBM28, EVL, NEIL2, RASSF7, GLUD1, U2SURP, LUC7L3, ERCC1, WIPF1, SHROOM3, RIMKLB, ATP10D, CADPS2, PTPRD, PSD3, MAPK6, RNF40, CLPTM1L, ZNF766, IPO11, ENDOV, EIF5A, MBD4, ICAM3, ZNF630, ACTN1, CAPN1, IPO5, TMED5, ADAM15, CEP135, HOXB6, ANG, IFITM2, TMEM184A, ESRP1, NHLRC3, SBNO2, ZDHHC21, ARID5B, HIP1, BORCS5, NAALADL2, BTD, SLC39A8, PIGZ, MAGED2, SNRNP70, ZMYM3, SMN2, ADAP1, CHEK2, NFU1, PITPNA, NPHP3, GSN, CAB39L, HNRNPF, LSM1, ZNF202, GSPT1, TLE1, TNPO2, SKIC2, SIN3B, KIAA0040, TCEAL9, BACE2, XPR1, SYNE2, NDRG4, MRRF, PHACTR2, TCF12, SLC35C1, RNF170, PAX2, IRGQ, BMPR1B, SRP68, GGT1, FOXA2, DNAJC5, UBE2D2, HIF1AN, EPB41L2, ATOSB, RIN2, YAE1, C1QTNF7, RBFA, NAA40, RINT1, TMEM87A, UBFD1, EOGT, PPP4R1, MRPL28, IP6K1, ACADSB, GPCPD1, TLCD1, GET1, HMGA1, SYNGR1, TOMM6, RBM47, GDPD5, RTN4, CYP7B1, MORF4L2, EXD3, FSBP, AMOTL2, VWA5A, NPIPB2, RUFY3, IGF1R, DUOXA1, NR4A2, DLAT, TUBB6, FAM20A, PSTK, ARSB, ATXN7L2, MIA2, CIMAP1B, RALBP1, CD2BP2, PLEKHA6, PPP2R5C, AIFM1, SEPTIN4, PIGB, SAMD8, AP5S1, RARA, DNMT3A, DLG1, ADGRF5, RHOBTB3, PNISR, PVR, COPZ2, IFIT3, SLMAP, ZNF84, MRPS34, PCGF2, RANGRF, CA5B, NETO2, SEPTIN6, KAT8, MUC16, SPAG4, SMG6, RASSF6, DHRS4L2, SLC15A2, PALLD, SLC39A7, CLPB, RPRD1A, TSPAN17, TBCK, SLAMF6, FUS, ANKRD9, VPS13D, PLEKHG1, APLP2, CCPG1, SLU7, ECI2, FAM107B, KYAT1, PAK1, RABGAP1L, ISG20, ENSA, THBS3, CD47, BAG5, KATNBL1, EIF2S1, PRXL2A, DUS4L-BCAP29, PRR14L, SRGAP2, PROSER2, CCDC146, BDH1, COPB1, PABIR3, TFPI2, MITF, MAP2K7, SCNN1A, SLC35B3, HSPA12A, SLC60A2, RGS20, MRPL10, WDR38, HPSE, TNFAIP2, DMTN, PYCR1, CALD1, ZNF44, NCK1, FXYD1, SLC44A1, FBXW2, DUS4L, AP4E1, SCP2, BCAS4, GNE, CDK2AP2, SCAF4, THNSL2, ITGA6, PIDD1, CCDC47, TRO, MME, C4A, CEACAM21, MRPS5, PCGF1, SFPQ, STX18, ZNF195, TMEM88, ZBTB46, BOLA2B, EIF4A2, MARCHF9, SLC25A48, TPD52L1, NABP1, ADPRHL1, CCDC85C, PTK2B, TRAPPC6A, EIF4E2, PRKAR1B, TIRAP, IL16, KIF2A, ASAH2B, KMT2E, NUDT22, BCAP29, SLC45A4, STK24, GMPR2, G6PC3, COPZ1, CCDC106, NEBL, SLC16A14, ANKRD17, HGD, SPATA7, CATSPERB, STON1-GTF2A1L, WDR72, TSC22D1, ARAP2, ANAPC4, ANXA2R, MICB, ELP3, DNAJC16, SCARB1, IQSEC2, ZNF319, PIWIL2, PIK3C2G, NAGK, ZC3HAV1, KLC2, ZFTRAF1, OFD1, TSTD1, ITGB2, UTRN, TRMT44, DUSP23, SLC38A9, LHFPL3, TACC1, GTF2IRD2, BLOC1S2, TRNAU1AP, FLNA, MRPL38, MYL6B, RBM41, FGFR1OP2, CELSR1, CYB5R5, MTLN, LPXN, FAM120B, ORMDL1, AOPEP, THOC3, ZNF326, PKIG, MECOM, EIF4E3, CASP1, ST6GALNAC2, TNS3, MFF, NEU1, LGALS8, SLC38A6, VSIG10, IKBIP, ANK3, LARP6, ACSL5, HAL, AAK1, HTD2, MRPL33, SACS, ZBTB47, SHISA5, ANKMY1, IFT46, ZNF446, CTSK, OSCP1, NQO2, FAM149A, SMAD4, FIRRM, LIPT2, COG3, PLPP5, ADAMTS6, AKAP13, IGSF8, AIMP1, PPWD1, TP53, ERLN, CYSLTR1, RHOF, GPR108, DNAJC14, RBPMS, RBM39, HECTD2, COL5A1, KIAA1217, FOXP1, PCED1A, NANOS1, SLAIN1, CFL2, TUBA4A, FLAD1, CIITA, GLIS3, GPBP1, IGSF11, COPS6, ABO, WDFY2, SPIN2A, MXRA7, ARHGEF6, FIP1L1, ARRDC2, KIAA0930, NAV3, KIAA1328, GRB7, DBT, THUMPD1, DCTPP1, TEX30, HHAT, SNAPC3, TIMM23B, LYPLAL1, SERPINB6, ADCY7, RAPGEF6, F3, SPECC1, COX7B, COA8, NTRK2, ZNFX1, OS9, RAPGEF5, SNX10, SC5D, SECISBP2L, ENTPD1, PTPN13, GRHL2, ABCB9, RANBP17, IL6ST, ZNF37A, TKT, ZNF814, ITGA4, PFKFB2, AK4, PYM1, SUGT1, DHDDS, AGAP3, RIC8A, ADPGK, ITSN2, TUT1, EPS15L1, PLAGL1, C6orf89, HOOK2, UEVLD, NIN, HOMER2, FGF7, DDX52, MYO6, SEMA6C, TANGO2, TYMP, LUC7L, ALDH3A2, POC1B, ERP27, GRAMD1C, PSD4, PLEKHG3, RPL22L1, RRP36, CNOT12, TJP1, VEZT, EIF2AK3, ANKRD10, TBXAS1, VWA8, GPI, PPM1A, APOL2, SH3BP2, CYB561, DYSF, ARHGEF28, CCDC14, SEMA3F, TRMT2B, CHST11, VAV3, DUS1L, TTC17, IFI27L1, PDE7A, EMILIN2, OXR1, ST7, KANK1, AGBL3, PRODH, ANAPC5, WDR13, GATAD1, WIPI1, EPSTI1, SUCO, AGPAT5, TNFSF13, CARD16, DEPDC1, PSAP, SLC7A1, ARSG, TFCP2L1, SULF1, PAPSS2, LIPC, GPRC5B, MYO10, AP1S2, RAP1GDS1, ZNF283, ZNF292, CD68, PAXBP1, MRPS14, PAPOLA, PTPN18, MCC, INPP5F, SPAG9, ABHD2, DYNC1I2, TSEN15, NDUFV3, FBXO3, SYNPO2, CPT1C, MMP19, NCAPG, GOLM1, ELOC, PTPN6, OPN3, OXSM, HIC1, CUTA, MTURN, CHLSN, TXNL4A, EDA, TTC39A, CYP27A1, NCBP3, PSENEN, CHCHD7, CDK19, AASS, PEMT, LRRC23, ZBTB44, STX5, GIPC1, HPRT1, MCF2L, OSBPL2, LTO1, BLTP1, JUP, TGIF1, PAM, HECTD1, FAM174B, SLC7A4, SLC36A4, OLFM1, ZFPL1, ZNF473, TAP2, ARHGEF19, SLC12A6, COP1, CAPS, CANT1, TMEM196, YY1, SIGIRR
Column: mmc4.xlsx-Sheet1-Unnamed_13

Genes (122): TAFA5, INTS6L, MAP3K12, TBC1D8B, TIMM23B, MTHFR, DNAJB12, PIBF1, TGFBRAP1, MACF1, USP1, CEP20, ODF2, SMTNL2, APOLD1, VGLL4, USO1, ANKRD23, NPAS3, NHERF2, SSBP4, TACC1, TRMT44, RRM2, CDYL, SLFN13, EVC, PLB1, KCNG3, RASSF7, TAP2, TMED5, SLAMF6, EGFLAM, ITPKB, KCNRG, SPART, SLC12A8, MAGI2, DNM2, PCYT1B, RALGAPA1, EXOG, PEMT, LRRFIP2, MSRA, FOLR1, ANK3, CDYL2, PRR3, TBC1D23, NARS2, VAV3, KIAA1671, MPPED2, PLRG1, CHDH, ITSN2, CHEK2, CLSTN1, C8orf34, SLC38A9, GRIA1, GART, IL15, EMILIN2, FILIP1, HAPSTR1, BIRC3, PRKX, DAPK1, CUX1, PPT2, CTNNA3, CLSTN3, EVL, HELB, GLE1, ZIK1, ADA2, SPX, SLC29A2, PARD6A, DNMT3B, PHACTR1, GRAMD2B, GDE1, FAM110A, PARD3B, TCF12, CEP170, CAPG, ADGRF5, ZNF423, GTF3C1, ANAPC1, UCHL1, WARS2, PPFIBP2, INPP4B, FHOD3, H4C15, NT5C, ABCG2, MIA2, ZC3HAV1, EPHA7, PALM2AKAP2, APOL4, CNTN4, ZNF439, CASP8, RCAN1, PHF10, FBXO32, RTN2, PRPSAP2, TONSL, ICAM3, PLAGL1, ERCC1, FNDC3A
Column: mmc4.xlsx-Sheet1-Unnamed_24

Paper: PMC12359188 (part 2 of 6)
